Paper: PMC2663916
Source: Rummagene, which extracts columns of genes from supplementary tables. Genes are given as human symbols even where the study used another organism, and not in the table's order.

Column: v1.xml-Table_2-Symbol
Genes (52): ACE ADD1 ADRB2 AGT AGTR1 C3 C5 CBS CCL11 CCR2 CCR3 CCR5 CD14 CSF2 CTLA4 CXCL12 F2 F5 F7 FGB GC GNB3 ICAM1 IL10 IL13 IL1A IL1B IL4 IL4R IL5RA IL6 IL9 ITGA2 ITGB3 LTA LTC4S MMP3 MS4A2 MTHFR NOS2 NOS3 NPPA SCGB1A1 SCNN1A SELE SELP SERPINE1 TCF7 TGFB1 TNF VCAM1 VDR
